Paper: PMC6859862 (part 2 of 2)
Source: Rummagene, which extracts columns of genes from supplementary tables. Genes are given as human symbols even where the study used another organism, and not in the table's order.

Column: supp_071506.119_Supplemental_Table_S5.xlsx-sQTLs_Splice_Data-Symbol
Caption: Supplemental Material
Genes (413): ABLIM1 ACOT7 ACP3 ADNP AFDN AGAP3 AHCYL1 ALDOA ALKBH2 ANGEL2 ANKRD11 ANKRD9 ARGLU1 ARHGAP32 ARHGAP45 ARRDC2 ASPH ATAD1 ATG10 ATP5F1D ATP8B3 BAK1 BCAM BCAS4 BCCIP BCL6 BIN1 BRF1 BTD BTN3A2 BTN3A3 C15orf40 C1orf159 C21orf58 C4BPB CABIN1 CARD8 CASP8 CC2D1B CCDC107 CCDC18 CCDC198 CCDC28B CCDC50 CD44 CD46 CDK2 CDKN2A CELF1 CENATAC CENPM CENPN CENPP CERCAM CHCHD4 CHORDC1 CIRBP CLASRP CMTM4 CNIH4 CNNM2 COMMD10 COPS7A CRAT CROT CSTF3 CTSC CXADR CYRIB DCBLD1 DCTPP1 DDX39A DENND2D DHFR DIDO1 DMKN DNASE1 DYNC1I2 DYNC1LI2 EDEM2 EIF4E2 EIF4H ELOB ELP5 EML3 ENDOV ENOSF1 EPB41L1 EPS8L1 ERLIN2 ETV4 EVA1A EVA1C EWSR1 EXD3 FAM107B FAM111A FAM135A FAM13A FAN1 FAR1 FARP2 FGFR1OP2 FGFR2 FUS GBA1 GDPD5 GK5 GLYCTK GNPDA2 GPATCH2 GPRC5B GRAMD1A GRAMD1C GRHL3 GTF2A2 GUCD1 HAPLN3 HECTD2 HIKESHI HNRNPA2B1 HNRNPD HNRNPDL HNRNPF HNRNPH1 HNRNPM HP1BP3 HPS1 HSPD1 IFI44L IFITM3 IKBKB IL17RC INF2 INPP4B INTS14 IRAK1BP1 ITGA6 ITGB1BP1 ITGB5 ITPRID2 KCNE3 KCNH2 KCTD1 KDM1A KDM2A KIF16B KIF22 KLHDC4 KLHL42 KMT5B KRAS KXD1 L3MBTL2 LAMA3 LARP1B LARP4B LCORL LIPG LMBR1 LPIN1 LRCH3 LSM5 LTBP1 LTBP3 LY6E MACROH2A1 MAFK MAP3K20 MCM7 MCM9 MELTF MGAT4A MGAT4B MGLL MGRN1 MINDY1 MIOS MIS12 MMP28 MMS19 MPZL2 MRFAP1 MROH6 MRPL43 MRPL51 MSI2 MSL1 MTHFD1L MTMR10 MTMR2 MTRES1 MYLK MYO1B NAPEPLD NARF NASP NBR1 NDUFA10 NET1 NFX1 NFYB NIN NMRAL1 NR2C1 NXF1 OAS2 OGA OPN3 ORMDL1 PACRGL PACS2 PAM PAPOLA PARD3 PARP8 PARP9 PAXBP1 PC PCDH1 PDCD2 PDLIM7 PDSS2 PEX13 PFKFB3 PFN1 PHC2 PHF20L1 PHYKPL PICALM PIEZO1 PIGF PIGL PIK3R1 PIMREG PIP5K1B PKIG PKMYT1 PLA2R1 PLEKHA7 PLK1 PML PNKD POLA2 POLL POMGNT1 POP5 PPP2R5C PPP4R1 PRDM15 PRMT7 PRPF38B PRPSAP1 PSIP1 PSME3IP1 PSPC1 PTGES2 PTK2 RAB3GAP1 RAD1 RANGAP1 RANGRF RAP1B RARA RASA1 RASSF1 RBM25 RBM39 RBM48 RCOR3 RECQL5 REPS1 RFC5 RGS3 RNF123 RNF220 RNH1 RNPEP RPAIN RPGRIP1L RPL31 RPL37A RPRD1A RPS24 RPS6KC1 RRAS2 SAC3D1 SAMD4B SAXO6 SCLT1 SF3B1 SH3RF2 SH3TC2 SHANK2 SIPA1L1 SIRAL2 SLAIN2 SLC11A2 SLC12A9 SLC20A2 SLC24A1 SLC25A39 SLC35A3 SLC35C1 SLC3A2 SLC48A1 SLC6A6 SLC7A7 SMAD6 SMPD4 SMUG1 SNAPC3 SNRNP70 SOD2 SPAG1 SPHK2 SRI SRSF11 SRSF3 SRSF5 SRSF7 SSBP4 ST3GAL1 STAMBP STARD4 SUCO SULT1A1 SUPT6H SYNE2 SYNGR2 TAF6 TANK TAOK2 TBC1D15 TEX9 TGOLN2 THAP6 THOP1 THRA TIAL1 TIMCC TLCD1 TLE1 TMEM120B TMEM134 TMEM161B TMEM213 TMEM218 TMEM87A TMPO TMTC2 TNC TNFAIP2 TNIK TNK2 TPM1 TPM2 TPM4 TRA2A TRAPPC10 TRDMT1 TRIM5 TRIP10 TSKU TTC17 TUBB6 TUSC3 UBE2G2 UNG UNK UNKL UQCC1 USO1 USP1 USP19 USP48 USP54 VGLL4 VIRMA VRK3 WDR33 WSB1 WWC2 XAF1 XRCC3 YPEL3 ZC3HAV1 ZCCHC4 ZDHHC4 ZFAND1 ZFAT ZFC3H1 ZFTRAF1 ZMIZ2 ZMYM5 ZNF12 ZNF124 ZNF169 ZNF211 ZNF273 ZNF280B ZNF302 ZNF397 ZNF444 ZNF608 ZNF621 ZNF678 ZNF7 ZNF765 ZNF774 ZNF875 ZNF92 ZSWIM7

Column: supp_071506.119_Supplemental_Table_S4.xlsx-WNT_TCGA_SpliceSeq_Splicing_Eve-Ensembl_ID
Caption: Supplemental Material
Genes (508): ABLIM1 ACOT7 ACP3 ADNP AFDN AGAP3 AHCYL1 AKAP8L ALDOA ALKBH2 ANGEL2 ANKRD11 ANKRD9 ARGLU1 ARHGAP27 ARHGAP32 ARHGAP45 ARHGEF1 ARHGEF2 ARHGEF39 ARRDC2 ASPH ASXL1 ATAD1 ATG10 ATP5F1D ATP8B3 BAK1 BCAM BCAS4 BCCIP BCL6 BIN1 BRF1 BTD BTN3A2 BTN3A3 C15orf40 C1orf159 C21orf58 C4BPB CABIN1 CAP2 CARD8 CASP8 CC2D1B CCDC107 CCDC18 CCDC198 CCDC28B CCDC50 CCL28 CD44 CD46 CDK2 CDKN2A CDKN2C CELF1 CENATAC CENPM CENPN CENPP CERCAM CFAP69 CHCHD4 CHORDC1 CIRBP CLASRP CMTM4 CMTR2 CNIH4 CNNM2 COMMD10 COPS7A CRAT CROT CSTF3 CTSC CXADR CYRIB D2HGDH DCAF7 DCBLD1 DCTPP1 DCUN1D4 DDX39A DEDD2 DENND2D DHFR DHRS4L2 DHX38 DIDO1 DMKN DNASE1 DOC2A DYNC1I2 DYNC1LI2 E2F4 EDEM2 EDRF1 EIF4E2 EIF4H ELOB ELP5 EME1 EML3 ENDOV ENOSF1 EPB41L1 EPS8L1 ERLIN2 ETV4 EVA1A EVA1C EWSR1 EXD3 EXOSC2 FAM107B FAM111A FAM135A FAM13A FAN1 FAR1 FARP2 FBXW9 FGFR1OP2 FGFR2 FIGNL1 FKBP10 FLAD1 FLNA FUS FYRD1 GBA1 GDPD5 GK GK5 GLYCTK GNPDA2 GPALPP1 GPATCH2 GPRC5B GRAMD1A GRAMD1C GRB7 GRHL3 GTF2A2 GUCD1 HAPLN3 HECTD2 HERC3 HIKESHI HNRNPA2B1 HNRNPD HNRNPDL HNRNPF HNRNPH1 HNRNPM HP1BP3 HPS1 HSPD1 IFI44L IFITM3 IKBKB IL17RC IL18BP INF2 INPP4B INTS14 IRAK1BP1 ITGA6 ITGB1BP1 ITGB5 ITPRID2 JADE2 KCNE3 KCNH2 KCTD1 KCTD13 KDM1A KDM1B KDM2A KHDC4 KIF12 KIF16B KIF22 KLHDC4 KLHL3 KLHL42 KMT5B KNL1 KRABD4 KRAS KXD1 L3MBTL2 LAMA3 LAMP2 LARP1B LARP4B LCORL LIN54 LIPG LMBR1 LPIN1 LRCH3 LRRFIP2 LSM5 LTBP1 LTBP3 LY6E MACROH2A1 MAFK MAN2C1 MAP3K20 MCM7 MCM9 MELTF MGAT4A MGAT4B MGLL MGRN1 MINDY1 MIOS MIPOL1 MIS12 MMP28 MMS19 MORC2 MPZL2 MRFAP1 MROH6 MRPL43 MRPL51 MSI2 MSL1 MSL3 MTHFD1L MTMR10 MTMR2 MTRES1 MYLK MYO1B MYO6 NAPEPLD NARF NASP NAT9 NBR1 NDUFA10 NEDD1 NEMP1 NET1 NFX1 NFYB NIN NMRAL1 NR2C1 NUP58 NXF1 OAS2 OCLN OGA OPN3 ORMDL1 OS9 PACRGL PACS2 PAM PAPOLA PARD3 PARP8 PARP9 PAXBP1 PC PCDH1 PCYT2 PDCD2 PDLIM7 PDSS2 PEX10 PEX13 PFKFB3 PFN1 PHC2 PHF20L1 PHYKPL PICALM PIEZO1 PIGF PIGL PIK3R1 PIMREG PIP5K1B PKIG PKMYT1 PLA2G6 PLA2R1 PLEKHA7 PLK1 PML PNKD POLA2 POLL POLR1B POMGNT1 POP5 PPIP5K2 PPP2R5C PPP3CB PPP4R1 PRDM15 PRMT5 PRMT7 PRPF38B PRPF39 PRPSAP1 PSIP1 PSME3IP1 PSPC1 PTGES2 PTK2 PXYLP1 RAB3GAP1 RAD1 RANGAP1 RANGRF RAP1B RARA RASA1 RASSF1 RBM10 RBM25 RBM3 RBM39 RBM48 RCOR3 RECQL5 REPS1 RFC5 RGS3 RNF123 RNF128 RNF220 RNH1 RNPEP RPAIN RPGR RPGRIP1L RPL31 RPL37A RPRD1A RPS24 RPS6KC1 RRAS2 S100A2 SAC3D1 SAMD4B SAXO6 SCLT1 SETDB1 SF3B1 SH3RF2 SH3TC2 SHANK2 SIPA1L1 SIRAL2 SLAIN2 SLC11A2 SLC12A9 SLC16A5 SLC17A4 SLC20A2 SLC24A1 SLC25A39 SLC35A3 SLC35C1 SLC39A14 SLC3A2 SLC48A1 SLC6A6 SLC7A7 SLTM SMAD6 SMN2 SMPD4 SMUG1 SNAPC3 SNRNP70 SNX1 SNX24 SPAG1 SPHK2 SRI SRRM1 SRSF11 SRSF3 SRSF5 SRSF7 SSBP4 ST3GAL1 ST3GAL4 STAMBP STARD4 STAT1 STX1A SUCO SULT1A1 SUPT6H SYNE2 SYNGR2 TACC2 TAF6 TANK TAOK2 TBC1D15 TBC1D31 TBC1D8B TEX9 TGOLN2 THAP6 THOP1 THRA TIAL1 TIMCC TLCD1 TLE1 TMEM120B TMEM134 TMEM161B TMEM213 TMEM218 TMEM87A TMPO TMTC2 TNC TNFAIP2 TNIK TNK2 TPCN2 TPM1 TPM2 TPM4 TRA2A TRAPPC10 TRDMT1 TRIM5 TRIP10 TSKU TTC17 TUBB6 TUSC3 UBA1 UBE2G2 UNG UNK UNKL UQCC1 USO1 USP1 USP19 USP48 USP54 VGLL4 VIRMA VRK3 WDR33 WDR53 WSB1 WWC2 XAF1 XBP1 XIAP XRCC3 YPEL3 ZC3HAV1 ZCCHC4 ZDHHC4 ZFAND1 ZFAT ZFC3H1 ZFP36 ZFTRAF1 ZKSCAN1 ZMIZ2 ZMYM3 ZMYM5 ZNF106 ZNF12 ZNF124 ZNF134 ZNF169 ZNF185 ZNF211 ZNF273 ZNF280B ZNF302 ZNF397 ZNF444 ZNF561 ZNF608 ZNF621 ZNF678 ZNF7 ZNF765 ZNF774 ZNF875 ZNF92 ZSWIM7

Column: supp_071506.119_Supplemental_Table_S4.xlsx-WNT_TCGA_SpliceSeq_Splicing_Eve-Symbol
Caption: Supplemental Material
Genes (509): ABLIM1 ACOT7 ACP3 ADNP AFDN AGAP3 AHCYL1 AKAP8L ALDOA ALKBH2 ANGEL2 ANKRD11 ANKRD9 ARGLU1 ARHGAP27 ARHGAP32 ARHGAP45 ARHGEF1 ARHGEF2 ARHGEF39 ARRDC2 ASPH ASXL1 ATAD1 ATG10 ATP5F1D ATP8B3 BAK1 BCAM BCAS4 BCCIP BCL6 BIN1 BRF1 BTD BTN3A2 BTN3A3 C15orf40 C1orf159 C21orf58 C4BPB CABIN1 CAP2 CARD8 CASP8 CC2D1B CCDC107 CCDC18 CCDC198 CCDC28B CCDC50 CCL28 CD44 CD46 CDK2 CDKN2A CDKN2C CELF1 CENATAC CENPM CENPN CENPP CERCAM CFAP69 CHCHD4 CHORDC1 CIRBP CLASRP CMTM4 CMTR2 CNIH4 CNNM2 COMMD10 COPS7A CRAT CROT CSTF3 CTSC CXADR CYRIB D2HGDH DCAF7 DCBLD1 DCTPP1 DCUN1D4 DDX39A DEDD2 DENND2D DHFR DHRS4L2 DHX38 DIDO1 DMKN DNASE1 DOC2A DYNC1I2 DYNC1LI2 E2F4 EDEM2 EDRF1 EIF4E2 EIF4H ELOB ELP5 EME1 EML3 ENDOV ENOSF1 EPB41L1 EPS8L1 ERLIN2 ETV4 EVA1A EVA1C EWSR1 EXD3 EXOSC2 FAM107B FAM111A FAM135A FAM13A FAN1 FAR1 FARP2 FBXW9 FGFR1OP2 FGFR2 FIGNL1 FKBP10 FLAD1 FLNA FUS FYRD1 GBA1 GDPD5 GK GK5 GLYCTK GNPDA2 GPALPP1 GPATCH2 GPRC5B GRAMD1A GRAMD1C GRB7 GRHL3 GTF2A2 GUCD1 HAPLN3 HECTD2 HERC3 HIKESHI HNRNPA2B1 HNRNPD HNRNPDL HNRNPF HNRNPH1 HNRNPM HP1BP3 HPS1 HSPD1 IFI44L IFITM3 IKBKB IL17RC IL18BP INF2 INPP4B INTS14 IRAK1BP1 ITGA6 ITGB1BP1 ITGB5 ITPRID2 JADE2 KCNE3 KCNH2 KCTD1 KCTD13 KDM1A KDM1B KDM2A KHDC4 KIF12 KIF16B KIF22 KLHDC4 KLHL3 KLHL42 KMT5B KNL1 KRABD4 KRAS KXD1 L3MBTL2 LAMA3 LAMP2 LARP1B LARP4B LCORL LIN54 LIPG LMBR1 LPIN1 LRCH3 LRRFIP2 LSM5 LTBP1 LTBP3 LY6E MACROH2A1 MAFK MAN2C1 MAP3K20 MCM7 MCM9 MELTF MGAT4A MGAT4B MGLL MGRN1 MINDY1 MIOS MIPOL1 MIS12 MMP28 MMS19 MORC2 MPZL2 MRFAP1 MROH6 MRPL43 MRPL51 MSI2 MSL1 MSL3 MTHFD1L MTMR10 MTMR2 MTRES1 MYLK MYO1B MYO6 NAPEPLD NARF NASP NAT9 NBR1 NDUFA10 NEDD1 NEMP1 NET1 NFX1 NFYB NIN NMRAL1 NR2C1 NUP58 NXF1 OAS2 OCLN OGA OPN3 ORMDL1 OS9 PACRGL PACS2 PAM PAPOLA PARD3 PARP8 PARP9 PAXBP1 PC PCDH1 PCYT2 PDCD2 PDLIM7 PDSS2 PEX10 PEX13 PFKFB3 PFN1 PHC2 PHF20L1 PHYKPL PICALM PIEZO1 PIGF PIGL PIK3R1 PIMREG PIP5K1B PKIG PKMYT1 PLA2G6 PLA2R1 PLEKHA7 PLK1 PML PNKD POLA2 POLL POLR1B POMGNT1 POP5 PPIP5K2 PPP2R5C PPP3CB PPP4R1 PRDM15 PRMT5 PRMT7 PRPF38B PRPF39 PRPSAP1 PSIP1 PSME3IP1 PSPC1 PTGES2 PTK2 PXYLP1 RAB3GAP1 RAD1 RANGAP1 RANGRF RAP1B RARA RASA1 RASSF1 RBM10 RBM25 RBM3 RBM39 RBM48 RCOR3 RECQL5 REPS1 RFC5 RGS3 RNF123 RNF128 RNF220 RNH1 RNPEP RPAIN RPGR RPGRIP1L RPL31 RPL37A RPRD1A RPS24 RPS6KC1 RRAS2 S100A2 SAC3D1 SAMD4B SAXO6 SCLT1 SETDB1 SF3B1 SH3RF2 SH3TC2 SHANK2 SIPA1L1 SIRAL2 SLAIN2 SLC11A2 SLC12A9 SLC16A5 SLC17A4 SLC20A2 SLC24A1 SLC25A39 SLC35A3 SLC35C1 SLC39A14 SLC3A2 SLC48A1 SLC6A6 SLC7A7 SLTM SMAD6 SMN2 SMPD4 SMUG1 SNAPC3 SNRNP70 SNX1 SNX24 SOD2 SPAG1 SPHK2 SRI SRRM1 SRSF11 SRSF3 SRSF5 SRSF7 SSBP4 ST3GAL1 ST3GAL4 STAMBP STARD4 STAT1 STX1A SUCO SULT1A1 SUPT6H SYNE2 SYNGR2 TACC2 TAF6 TANK TAOK2 TBC1D15 TBC1D31 TBC1D8B TEX9 TGOLN2 THAP6 THOP1 THRA TIAL1 TIMCC TLCD1 TLE1 TMEM120B TMEM134 TMEM161B TMEM213 TMEM218 TMEM87A TMPO TMTC2 TNC TNFAIP2 TNIK TNK2 TPCN2 TPM1 TPM2 TPM4 TRA2A TRAPPC10 TRDMT1 TRIM5 TRIP10 TSKU TTC17 TUBB6 TUSC3 UBA1 UBE2G2 UNG UNK UNKL UQCC1 USO1 USP1 USP19 USP48 USP54 VGLL4 VIRMA VRK3 WDR33 WDR53 WSB1 WWC2 XAF1 XBP1 XIAP XRCC3 YPEL3 ZC3HAV1 ZCCHC4 ZDHHC4 ZFAND1 ZFAT ZFC3H1 ZFP36 ZFTRAF1 ZKSCAN1 ZMIZ2 ZMYM3 ZMYM5 ZNF106 ZNF12 ZNF124 ZNF134 ZNF169 ZNF185 ZNF211 ZNF273 ZNF280B ZNF302 ZNF397 ZNF444 ZNF561 ZNF608 ZNF621 ZNF678 ZNF7 ZNF765 ZNF774 ZNF875 ZNF92 ZSWIM7

Column: supp_071506.119_Supplemental_Table_S1.xlsx-Splice_Regulator_Expression-Ensembl_ID
Caption: Supplemental Material
Genes (401): AAR2 ACIN1 AGGF1 AHNAK AKAP17A AKAP8L ALYREF AQR ARL6IP4 AXIN2 BCAS2 BRDT BUD13 BUD31 C1QBP CACTIN CASC3 CCAR1 CCAR2 CD2BP2 CDC40 CDC5L CDK12 CDK13 CELF1 CELF3 CELF4 CELF6 CHERP CIRSR CLASRP CLK1 CLK2 CLK3 CLK4 CLNS1A CLP1 CPSF1 CPSF2 CPSF3 CPSF4 CPSF7 CRNKL1 CSTF1 CSTF2 CSTF2T CSTF3 CTNNBL1 CWC15 CWC22 CWC25 CWC27 DAZAP1 DBR1 DCPS DDX1 DDX17 DDX20 DDX23 DDX39A DDX39B DDX41 DDX42 DDX46 DDX47 DDX5 DHX15 DHX16 DHX32 DHX35 DHX38 DHX8 DHX9 DNAJC8 DQX1 DYRK1A ECD EFTUD2 EIF4A3 ELAVL1 ELAVL2 ERN1 ESRP1 ESRP2 ESS2 FASTK FIP1L1 FMC1-LUC7L2 FMR1 FRG1 FUS GCFC2 GEMIN2 GEMIN4 GEMIN5 GEMIN6 GEMIN7 GEMIN8 GPATCH1 GPKOW GTF2F1 GTF2F2 HELB HMX2 HNRNPA0 HNRNPA1 HNRNPA1L2 HNRNPA2B1 HNRNPA3 HNRNPC HNRNPD HNRNPF HNRNPH1 HNRNPH2 HNRNPH3 HNRNPK HNRNPL HNRNPLL HNRNPM HNRNPR HNRNPU HNRNPUL1 HSPA1A HSPA8 HTATSF1 ISY1 IVNS1ABP IWS1 JMJD6 KDM1A KHDRBS1 KHDRBS2 KHDRBS3 KHSRP LGALS3 LMNTD2 LSM1 LSM10 LSM2 LSM3 LSM4 LSM5 LSM6 LSM7 LSM8 LUC7L LUC7L3 MAGOH MAGOHB MBNL1 MBNL2 MBNL3 METTL14 METTL3 MPHOSPH10 MTERF3 MTERF4 MTREX MYC MYOD1 NCBP1 NCBP2 NCBP2L NOL3 NONO NOVA1 NOVA2 NSRP1 NUDT21 PABPC1 PABPN1 PAPOLA PCBP1 PCBP2 PCF11 PDCD7 PHF5A PIK3R1 PLRG1 PNN POLR2A POLR2B POLR2C POLR2D POLR2E POLR2F POLR2G POLR2H POLR2I POLR2J POLR2K POLR2L PPARGC1A PPIE PPIG PPIH PPIL1 PPIL3 PPP1R8 PPP1R9B PPP2CA PPP2R1A PPP4R2 PPWD1 PQBP1 PRCC PRMT5 PRMT7 PRP4K PRPF18 PRPF19 PRPF3 PRPF31 PRPF38A PRPF38B PRPF39 PRPF4 PRPF40A PRPF40B PRPF6 PRPF8 PSIP1 PSPC1 PTBP1 PTBP2 PTBP3 PUF60 QKI RALY RAVER1 RAVER2 RBFOX1 RBFOX2 RBFOX3 RBM10 RBM11 RBM15 RBM15B RBM17 RBM20 RBM22 RBM25 RBM28 RBM38 RBM39 RBM4 RBM41 RBM42 RBM4B RBM5 RBM7 RBM8A RBMX RBMX2 RBMXL1 RBMY1A1 RBMY1B RBMY1D RBMY1E RBMY1F RNF113A RNF113B RNPC3 RNPS1 RP9 RPS13 RPS26 RRAGC RSRC1 RTCB RTRAF SAP18 SART1 SART3 SCAF1 SCAF11 SCAF8 SETX SF1 SF3A1 SF3A2 SF3A3 SF3B1 SF3B2 SF3B3 SF3B4 SF3B5 SF3B6 SFPQ SFSWAP SLC39A5 SLU7 SMN1 SMNDC1 SNRNP200 SNRNP25 SNRNP27 SNRNP35 SNRNP40 SNRNP48 SNRNP70 SNRPA SNRPA1 SNRPB SNRPB2 SNRPC SNRPD1 SNRPD2 SNRPD3 SNRPE SNRPF SNRPG SNRPN SNUPN SNW1 SON SPEN SREK1 SREK1IP1 SRPK1 SRPK2 SRRM1 SRRM2 SRRM4 SRRT SRSF1 SRSF10 SRSF11 SRSF12 SRSF2 SRSF3 SRSF4 SRSF5 SRSF6 SRSF7 SRSF8 SRSF9 STRAP SUGP1 SUGP2 SUPT6H SYF2 SYMPK SYNCRIP TARDBP TCF7 TFIP11 TGS1 THOC1 THOC2 THOC3 THOC5 THOC6 THOC7 THRAP3 TIA1 TMBIM6 TRA2A TRA2B TRPT1 TSEN15 TSEN2 TSEN34 TSEN54 TSLIG1 TSLIG2 TSLIG3B TTF2 TXNL4A TXNL4B U2AF1 U2AF1L4 U2AF2 U2SURP UBL5 UHMK1 UPF3B USB1 USP39 USP4 USP49 VIRMA WBP11 WBP4 WDR33 WDR77 WDR83 WT1 WTAP XAB2 YBX1 YTHDC1 ZCCHC8 ZCRB1 ZMAT2 ZMAT5 ZNF326 ZNF638 ZPR1 ZRANB2 ZRSR2

Column: supp_071506.119_Supplemental_Table_S1.xlsx-Splice_Regulator_Expression-Symbol
Caption: Supplemental Material
Genes (403): AAR2 ACIN1 AFF2 AGGF1 AHNAK AKAP17A AKAP8L ALYREF AQR ARL6IP4 AXIN2 BCAS2 BRDT BUD13 BUD31 C1QBP CACTIN CASC3 CCAR1 CCAR2 CD2BP2 CDC40 CDC5L CDK12 CDK13 CELF1 CELF3 CELF4 CELF6 CHERP CIRSR CLASRP CLK1 CLK2 CLK3 CLK4 CLNS1A CLP1 CPSF1 CPSF2 CPSF3 CPSF4 CPSF7 CRNKL1 CSTF1 CSTF2 CSTF2T CSTF3 CTNNBL1 CWC15 CWC22 CWC25 CWC27 DAZAP1 DBR1 DCPS DDX1 DDX17 DDX20 DDX23 DDX39A DDX39B DDX41 DDX42 DDX46 DDX47 DDX5 DHX15 DHX16 DHX32 DHX35 DHX38 DHX8 DHX9 DNAJC8 DQX1 DYRK1A ECD EFTUD2 EIF4A3 ELAVL1 ELAVL2 ERN1 ESRP1 ESRP2 ESS2 FASTK FIP1L1 FMR1 FRG1 FUS GCFC2 GEMIN2 GEMIN4 GEMIN5 GEMIN6 GEMIN7 GEMIN8 GPATCH1 GPKOW GTF2F1 GTF2F2 HELB HMX2 HNRNPA0 HNRNPA1 HNRNPA1L2 HNRNPA2B1 HNRNPA3 HNRNPC HNRNPD HNRNPF HNRNPH1 HNRNPH2 HNRNPH3 HNRNPK HNRNPL HNRNPLL HNRNPM HNRNPR HNRNPU HNRNPUL1 HSPA1A HSPA8 HTATSF1 ISY1 IVNS1ABP IWS1 JMJD6 KDM1A KHDRBS1 KHDRBS2 KHDRBS3 KHSRP LGALS3 LMNTD2 LSM1 LSM10 LSM2 LSM3 LSM4 LSM5 LSM6 LSM7 LSM8 LUC7L LUC7L2 LUC7L3 MAGOH MAGOHB MBNL1 MBNL2 MBNL3 METTL14 METTL3 MPHOSPH10 MTERF3 MTERF4 MTREX MYC MYOD1 NCBP1 NCBP2 NCBP2L NOL3 NONO NOVA1 NOVA2 NSRP1 NUDT21 PABPC1 PABPN1 PAPOLA PCBP1 PCBP2 PCF11 PDCD7 PHF5A PIK3R1 PLRG1 PNN POLR2A POLR2B POLR2C POLR2D POLR2E POLR2F POLR2G POLR2H POLR2I POLR2J POLR2K POLR2L PPARGC1A PPIE PPIG PPIH PPIL1 PPIL3 PPP1R8 PPP1R9B PPP2CA PPP2R1A PPP4R2 PPWD1 PQBP1 PRCC PRMT5 PRMT7 PRP4K PRPF18 PRPF19 PRPF3 PRPF31 PRPF38A PRPF38B PRPF39 PRPF4 PRPF40A PRPF40B PRPF6 PRPF8 PSIP1 PSPC1 PTBP1 PTBP2 PTBP3 PUF60 QKI RALY RAVER1 RAVER2 RBFOX1 RBFOX2 RBFOX3 RBM10 RBM11 RBM15 RBM15B RBM17 RBM20 RBM22 RBM25 RBM28 RBM38 RBM39 RBM4 RBM41 RBM42 RBM4B RBM5 RBM7 RBM8A RBMX RBMX2 RBMXL1 RBMY1A1 RBMY1B RBMY1D RBMY1E RBMY1F RNF113A RNF113B RNPC3 RNPS1 RP9 RPS13 RPS26 RRAGC RSRC1 RTCB RTRAF SAP18 SART1 SART3 SCAF1 SCAF11 SCAF8 SCNM1 SETX SF1 SF3A1 SF3A2 SF3A3 SF3B1 SF3B2 SF3B3 SF3B4 SF3B5 SF3B6 SFPQ SFSWAP SLC39A5 SLU7 SMN1 SMNDC1 SNRNP200 SNRNP25 SNRNP27 SNRNP35 SNRNP40 SNRNP48 SNRNP70 SNRPA SNRPA1 SNRPB SNRPB2 SNRPC SNRPD1 SNRPD2 SNRPD3 SNRPE SNRPF SNRPG SNRPN SNUPN SNW1 SON SPEN SREK1 SREK1IP1 SRPK1 SRPK2 SRRM1 SRRM2 SRRM4 SRRT SRSF1 SRSF10 SRSF11 SRSF12 SRSF2 SRSF3 SRSF4 SRSF5 SRSF6 SRSF7 SRSF8 SRSF9 STRAP SUGP1 SUGP2 SUPT6H SYF2 SYMPK SYNCRIP TARDBP TCF7 TFIP11 TGS1 THOC1 THOC2 THOC3 THOC5 THOC6 THOC7 THRAP3 TIA1 TMBIM6 TRA2A TRA2B TRPT1 TSEN15 TSEN2 TSEN34 TSEN54 TSLIG1 TSLIG2 TSLIG3B TTF2 TXNL4A TXNL4B U2AF1 U2AF1L4 U2AF2 U2SURP UBL5 UHMK1 UPF3B USB1 USP39 USP4 USP49 VIRMA WBP11 WBP4 WDR33 WDR77 WDR83 WT1 WTAP XAB2 YBX1 YTHDC1 ZCCHC8 ZCRB1 ZMAT2 ZMAT5 ZNF326 ZNF638 ZPR1 ZRANB2 ZRSR2
